Paper: PMC10591334
Source: Rummagene, which extracts columns of genes from supplementary tables. Genes are given as human symbols even where the study used another organism, and not in the table's order.

Column: ja3c04359_si_002.xlsx-1_DHHC3_FilteredProteomics-Gene_names
Caption: ja3c04359_si_002.xlsx
Genes (1031): AARS1, ABCB7, ABCD3, ABCE1, ABCF1, ABHD10, ACACA, ACADSB, ACAT1, ACAT2, ACIN1, ACLY, ACO2, ACOT7, ACTN4, ACTR3, ADAR, ADH1A, ADI1, ADRM1, AGPS, AHCY, AHSA1, AIFM1, AIMP1, AIMP2, AK1, AK2, AKR1B1, AKR7A2, ALDH18A1, ALDH2, ALDH6A1, ALDH7A1, ALDH9A1, ALDOA, ALDOC, ALG1, ALG9, AMOT, ANP32A, ANP32E, ANXA2, ANXA5, ANXA6, ANXA7, AP1B1, AP2A1, AP2A2, AP2B1, AP2M1, APEX1, API5, APRT, ARCN1, ARHGDIA, ARL1, ARL2, ARL3, ARPC1A, ARPC2, ARPC4, ASNS, ATAD3B, ATIC, ATP1A1, ATP2A2, ATP5F1A, ATP5F1B, ATP5F1C, ATP5MF, ATP5MK, ATP5PB, ATP5PD, ATP5PO, ATXN10, BAG6, BAZ1B, BCAP31, BCLAF1, BCS1L, BLMH, BLVRA, BLVRB, BMS1, BOLA2, BOP1, BRIX1, BUB3, BUD31, BZW1, BZW2, C1QBP, C1orf35, CACYBP, CAD, CALR, CAND1, CANX, CAP1, CAPN1, CAPZA1, CAPZB, CARHSP1, CAT, CBR1, CBS, CBX3, CCAR2, CCNK, CCT2, CCT3, CCT4, CCT5, CCT6A, CCT7, CCT8, CD81, CDC37, CDC42, CDC5L, CDIPT, CDK1, CDK2, CDK4, CDK5, CEBPZ, CENPV, CFL1, CHORDC1, CISD1, CISD2, CKAP4, CKAP5, CKB, CKMT1A, CLIC1, CLPP, CLTC, CNDP2, CNIH4, COPA, COPB1, COPB2, COPG1, COPG2, COPS5, COPZ1, CORO1C, COX4I1, COX5B, COXFA4, CPNE3, CPSF6, CPSF7, CPTP, CRYZ, CS, CSDE1, CSE1L, CSF3, CSNK2A2, CSNK2B, CSRP2, CSTB, CSTF3, CTNNB1, CTPS1, CUL1, CUL4B, CYB5B, CYB5R3, CYCS, CYFIP1, CYP51A1, CYSTM1, DAD1, DAP3, DARS1, DARS2, DAZAP1, DCAF13, DCD, DCPS, DCTN1, DCTPP1, DDB1, DDX1, DDX17, DDX18, DDX21, DDX27, DDX28, DDX31, DDX39A, DDX39B, DDX47, DDX49, DDX5, DDX50, DDX54, DDX56, DDX6, DEK, DENR, DFFA, DHCR7, DHRS7, DHX15, DHX30, DHX9, DIS3, DKC1, DLAT, DLD, DLST, DNAJA1, DNAJB12, DNAJC5, DNAJC7, DPM3, DRG1, DSTN, DUT, DYNC1H1, DYNLL2, EARS2, EBNA1BP2, ECHS1, ECI1, EEF1A2, EEF1B2, EEF1D, EEF1G, EEF2, EFTUD2, EIF2A, EIF2B1, EIF2S1, EIF2S2, EIF3A, EIF3E, EIF3H, EIF3I, EIF3L, EIF3M, EIF4A3, EIF4B, EIF4E, EIF4G1, EIF4G2, EIF4H, EIF5, EIF5B, ELAC2, ELAVL1, ELMOD2, EMC4, EMD, EMG1, ENO1, EPB41L2, EPHX1, EPRS1, ERH, ERO1A, ERP29, ESD, ETFA, ETFB, EXOSC10, EXOSC3, EXOSC6, EXOSC7, EZR, FAF2, FAM162A, FANCI, FARSB, FASN, FASTKD4, FBL, FBLL1, FEN1, FH, FHL1, FKBP1A, FKBP3, FKBP4, FKBP5, FLNA, FLNB, FLNC, FOLR1, FTSJ3, FUBP1, FUS, FXR1, G3BP1, GANAB, GAPDH, GART, GCN1, GDI1, GDI2, GGCT, GLO1, GLOD4, GMPS, GNA11, GNAI3, GNG12, GNL3, GNPAT, GOT1, GOT2, GPD2, GPI, GPR180, GPS1, GRHPR, GSTM2, GSTM3, GSTO1, GSTP1, GTF2I, GTF3C1, GTPBP4, H1-0, H1-2, H1-4, H4C1, HACD2, HACD3, HADHA, HADHB, HAGH, HARS1, HDAC2, HDGF, HDLBP, HEATR1, HEMK2, HEXB, HIBADH, HIGD1A, HINT2, HK1, HM13, HMBS, HMGB1, HMGB2, HMGB3, HMGCS1, HMOX2, HNRNPA0, HNRNPA2B1, HNRNPA3, HNRNPAB, HNRNPC, HNRNPD, HNRNPDL, HNRNPF, HNRNPH1, HNRNPH2, HNRNPH3, HNRNPK, HNRNPL, HNRNPM, HNRNPR, HNRNPU, HNRNPUL2, HP1BP3, HPRT1, HSD17B10, HSD17B12, HSD17B4, HSP90AA1, HSP90AB1, HSP90B1, HSPA4, HSPA5, HSPA8, HSPA9, HSPB1, HSPD1, HSPH1, HYOU1, IARS1, IARS2, IDH1, IDH2, IDH3B, IDI1, IGF2BP1, IGF2BP2, IGF2BP3, ILF2, ILF3, IMMT, IMPDH2, IPO5, IPO7, IPO9, IQGAP1, IST1, JAGN1, KARS1, KCTD12, KDELR1, KHSRP, KIF5B, KPNA2, KPNB1, KRT1, LANCL1, LAP3, LARS1, LAS1L, LBR, LCLAT1, LDHA, LDHB, LETM1, LMAN1, LMNA, LMNB1, LMNB2, LMO2, LONP1, LRPPRC, LRRC47, LRRC59, LSM6, LTA4H, LUC7L2, LUC7L3, LYAR, MACROH2A1, MAGED2, MAPK1, MAPRE1, MARCKS, MAT2A, MAT2B, MATR3, MBOAT7, MCCC1, MCM2, MCM4, MCM5, MCM6, MCM7, MCTS1, MDH1, MDH2, MGST2, MGST3, MOGS, MPC2, MPDU1, MPST, MRE11, MRPL13, MRPL14, MRPL21, MRPL22, MRPL37, MRPL4, MRPL51, MRPL58, MRPS16, MRPS17, MRPS18A, MRPS2, MRPS23, MRPS27, MSH6, MTA1, MTA2, MTCH2, MTFP1, MTHFD1, MTHFD1L, MTPN, MTREX, MYBBP1A, MYH10, MYH9, MYL6, NAA10, NAA15, NAA50, NAMPT, NAP1L1, NAP1L4, NAPA, NARS1, NASP, NAT10, NAXE, NCAPD2, NCAPG, NCBP1, NDC1, NDRG1, NDUFA10, NDUFA13, NDUFA5, NDUFA9, NDUFAF4, NDUFB1, NDUFB10, NDUFB3, NDUFB6, NDUFC2, NDUFS1, NDUFS2, NDUFS7, NHP2, NIP7, NKRF, NMD3, NME1, NMT1, NNT, NOC2L, NOC3L, NOC4L, NOL11, NOL6, NOM1, NONO, NOP2, NOP56, NOP58, NPM1, NRDC, NSDHL, NSUN2, NT5DC2, NUCLEOLIN, NUDC, NUDT19, NUDT21, NUDT5, NUMA1, NUP133, NUP155, NUP205, NUP37, NUP88, NUP93, NUTF2, OAT, OXCT1, P4HB, PA2G4, PABPC1, PABPC4, PAFAH1B3, PAICS, PARK7, PARP1, PC, PCBP1, PCBP2, PCCA, PCCB, PCK2, PCMT1, PCNA, PCYOX1, PDCD11, PDCD6IP, PDHA1, PDHB, PDIA3, PDIA4, PDIA6, PDLIM1, PDS5A, PDS5B, PEBP1, PEPD, PES1, PFAS, PFDN2, PFKL, PFKM, PFKP, PFN1, PGAM1, PGD, PGK1, PGM2, PGP, PGRMC1, PHB1, PHF5A, PHF6, PHGDH, PHPT1, PIN4, PITPNB, PITRM1, PKM, PLP2, PLRG1, PLS3, PMPCB, PNN, PNO1, PNP, POFUT1, POLR2A, POLR2B, POLR2H, POLRMT, POR, PPA1, PPAN, PPIA, PPIB, PPIH, PPM1G, PPME1, PPP1CA, PPP1CC, PPP2R1A, PPP5C, PRAF2, PRDX1, PRDX2, PRDX3, PRDX4, PRDX6, PREP, PRKDC, PRMT1, PRMT5, PRPF19, PRPF38B, PRPF4, PRPF40A, PRPF8, PRPS1, PRR15, PSAT1, PSIP1, PSMA1, PSMA2, PSMA3, PSMA4, PSMA5, PSMA6, PSMB1, PSMB2, PSMB3, PSMB5, PSMB6, PSMC2, PSMC5, PSMC6, PSMD1, PSMD11, PSMD12, PSMD13, PSMD14, PSMD2, PSMD3, PSMD6, PSMD7, PSMD8, PSMG1, PTBP1, PTCD3, PTDSS1, PTGES3, PTMA, PTPN1, PTRH2, PTRHD1, PUF60, PUM3, PWP2, PYCR1, PYCR2, PYGB, PYGL, RAB14, RAB18, RAB2A, RAB5C, RAB7A, RAC1, RACK1, RAD23B, RAE1, RALA, RAN, RANBP1, RANBP2, RANGAP1, RARS1, RBM28, RBM39, RBM8A, RBX1, RCC1, RDH11, RDX, REEP5, RER1, RFC3, RFC4, RFC5, RHBDD2, RHOT1, RNH1, RNPEP, RNPS1, RO60, RPA1, RPA2, RPF2, RPL10, RPL10A, RPL11, RPL12, RPL13, RPL14, RPL15, RPL17, RPL18, RPL18A, RPL19, RPL21, RPL22, RPL23, RPL23A, RPL24, RPL27, RPL27A, RPL28, RPL29, RPL3, RPL30, RPL31, RPL34, RPL35, RPL35A, RPL36, RPL36A, RPL37, RPL38, RPL4, RPL5, RPL6, RPL7, RPL7A, RPL7L1, RPL8, RPL9, RPLP1, RPLP2, RPN1, RPN2, RPRD1A, RPS11, RPS12, RPS13, RPS14, RPS15A, RPS16, RPS17, RPS18, RPS19, RPS2, RPS20, RPS23, RPS24, RPS25, RPS28, RPS3, RPS3A, RPS5, RPS6, RPS7, RPS8, RPS9, RPSA, RRAS2, RRBP1, RRM1, RRP12, RRP1B, RRP9, RRS1, RSL1D1, RSRC2, RTCB, RTRAF, RUVBL1, RUVBL2, SACM1L, SAE1, SAP18, SAR1A, SART3, SCAF1, SCAMP2, SCAMP4, SCFD1, SCFD2, SCP2, SDAD1, SDHA, SDHB, SEC13, SEC22B, SEC23A, SEC61B, SEC61G, SEC63, SEH1L, SERBP1, SERPINB6, SERPINH1, SF1, SF3A1, SF3A2, SF3A3, SF3B1, SF3B3, SFN, SFPQ, SFXN1, SHMT2, SIGMAR1, SLC16A1, SLC1A5, SLC25A1, SLC25A10, SLC25A11, SLC25A12, SLC25A13, SLC25A17, SLC25A19, SLC25A3, SLC25A5, SLC25A6, SLC35B2, SLC3A2, SLC7A5, SMARCA1, SMARCA5, SMARCC1, SMARCC2, SMC1A, SMC2, SMC3, SMC4, SMPD4, SND1, SNRNP200, SNRNP70, SNRPB2, SNRPD2, SNRPD3, SNRPE, SNU13, SOD2, SPTAN1, SPTBN1, SREK1, SRI, SRM, SRP14, SRP54, SRP68, SRP72, SRPRB, SRRM1, SRRM2, SRRT, SRSF1, SRSF11, SRSF3, SRSF5, SRSF7, SSB, SSBP1, SSRP1, STAG2, STIP1, STRAP, STRBP, STRN, STT3A, STT3B, STX12, STX7, SUB1, SUCLG2, SUGP2, SUN1, SUPT16H, SYMPK, SYNCRIP, TAGLN2, TALDO1, TARDBP, TARS1, TBCA, TBL3, TCOF1, TCP1, TECR, TEX10, TFRC, THOC6, THOP1, THRAP3, TIA1, TIMM44, TKT, TLN1, TMEM147, TMEM201, TMEM263, TMEM33, TMPO, TMX1, TNFSF18, TNPO1, TOMM70, TOP1, TOP2A, TOP2B, TOR1AIP1, TP53, TPI1, TPR, TRAP1, TRIM28, TRIP13, TRMT112, TSLIG3A, TSN, TSPO, TSR1, TTLL12, TUBAL3, TUBB, TUBB3, TUFM, TUSC1, TXN, TXNDC17, TXNDC5, TXNRD1, U2AF1, U2AF2, U2SURP, UBA1, UBA2, UBA6, UBAP2L, UBE2I, UBE2K, UBE2L3, UBE2M, UBE3A, UBL5, UCHL1, UCHL3, UGGT1, UMPS, UNCX, UQCRC1, UQCRC2, UQCRQ, USO1, USP10, USP5, USP7, UTP14A, UTP18, UTP6, UTS2, VAPA, VARS1, VCL, VCP, VDAC1, VDAC2, VDAC3, VIM, VKORC1, VKORC1L1, VPS29, VPS35, WARS1, WDR1, WDR12, WDR18, WDR3, WDR36, WDR43, WDR46, WDR75, XPNPEP1, XPO1, XPO5, XPOT, XRCC5, XRCC6, XRN2, YARS1, YEATS4, YWHAB, YWHAE, YWHAG, YWHAH, YWHAQ, YWHAZ, ZC3H14, ZDHHC3, ZMPSTE24, ZRANB2

Column: ja3c04359_si_002.xlsx-2_DHHC3_ProteinsSwissPalm-Query_identifier
Caption: ja3c04359_si_002.xlsx
Genes (100): ABCD3, ACSL3, ACSL4, ADI1, ALG1, ALG9, AP2A1, AP2A2, ASNS, ATP1A1, ATP2A2, ATP5MC1, ATP5MC2, ATP5MC3, CAD, CAND1, CCNK, CD81, CEBPZ, COPA, COPB1, CTNNB1, CTPS1, CYFIP1, CYSTM1, DAD1, DAP3, DDX28, DDX49, DNAJC5, EIF2A, EIF3A, EMC4, EPRS1, FASN, FASTKD4, FHL1, GANAB, GMPS, GNA11, GTF3C1, GTPBP4, H3C15, HACD3, HEATR1, HEXB, HMOX2, HSP90B1, IARS2, IPO5, IPO7, KDELR1, LBR, LCLAT1, MAT2B, MPC2, MPDU1, MSH6, MTA1, MTCH2, NAA15, NAT10, NCAPD2, NCBP1, NDUFB1, NOC3L, NT5DC2, NUP205, PARP1, PDCD11, PDS5B, PFKM, PGD, PRKDC, PRPF8, RFC3, RO60, RPL19, RPL7L1, RPS9, SDAD1, SEC61A1, SEC61A2, SF3B1, SLC16A1, SLC25A19, SNRNP200, STRBP, STT3A, STT3B, SUN1, TBL3, TEX10, TMEM201, TSR1, VKORC1, WDR43, XPNPEP1, XPO1, ZDHHC3

Column: ja3c04359_si_002.xlsx-3_DHHC20_FilteredProteomics-Gene_names
Caption: ja3c04359_si_002.xlsx
Genes (735): AARS1, ABCF1, ACACA, ACAT1, ACIN1, ACLY, ACO2, ACOT8, ACTN4, ACTR3, ADH1A, ADI1, ADSL, AGK, AGPS, AHCY, AIFM1, AIMP1, AK1, AK2, AKR1B1, ALDH18A1, ALDH2, ALDH3A2, ALDH7A1, ALDH9A1, ALDOA, ALDOC, ALG1, AMOT, ANP32E, ANXA2, ANXA4, ANXA5, ANXA6, AP1S1, AP2B1, AP2S1, APEX1, APRT, ARHGDIA, ARPC4, ASNS, ATIC, ATP1A1, ATP2A2, ATP5F1A, ATP5F1B, ATP5F1C, ATP5IF1, ATP5ME, ATP5MF, ATP5MK, ATP5PB, ATP5PD, ATP5PO, ATXN10, BAK1, BAZ1B, BCAP31, BCLAF1, BID, BLMH, BLVRA, BOLA2, BUB3, BUD31, C18orf32, C1QBP, C1orf35, CAND1, CANX, CAP1, CAPN1, CAPZA1, CAPZB, CARHSP1, CAT, CBR1, CCAR2, CCT2, CCT3, CCT4, CCT5, CCT6A, CCT7, CCT8, CD81, CD99, CDC37, CDC42, CDC5L, CDK1, CDS2, CEBPZ, CENPM, CFL1, CISD2, CKAP4, CKB, CLIC1, CLPP, CLTA, CLTC, COPA, COPB1, COPG1, COPZ1, COX5A, COXFA4, CPSF7, CRABP2, CS, CSE1L, CSNK1A1, CSRP2, CSTB, CTNNA1, CTNNB1, CTPS1, CUL2, CYB561D2, CYB5B, CYB5R3, CYCS, CYP51A1, CYRIB, CYSTM1, DAD1, DARS1, DAZAP1, DBN1, DCAF13, DCD, DCPS, DCTN1, DDX17, DDX18, DDX21, DDX24, DDX31, DDX49, DDX5, DDX56, DEK, DENR, DHCR7, DHRS7, DHX15, DHX9, DIS3, DKC1, DLAT, DLD, DLST, DNAJA1, DNAJB12, DNAJC5, DPM3, DYNC1H1, EARS2, ECHS1, ECI1, EEF1A2, EEF1B2, EEF1G, EEF2, EFTUD2, EIF2S1, EIF3H, EIF3I, EIF3L, EIF4A1, EIF4A3, EIF4G1, EIF4H, EIF5A, EIF6, ELAVL1, ELOC, EMC4, EMC8, ENO1, EPB41L2, EPHX1, EPRS1, ERH, ERLIN2, ERO1A, ESD, ETFA, ETFB, EXOSC2, EXOSC6, EXOSC9, FABP5, FARSB, FASN, FBL, FEN1, FH, FKBP1A, FKBP4, FLNA, FUBP1, G3BP1, G6PD, GALK1, GANAB, GAPDH, GART, GCN1, GDI1, GDI2, GEMIN5, GGCT, GGH, GLO1, GLYR1, GMFB, GNA13, GNAQ, GNPAT, GOT1, GOT2, GPD2, GPI, GPS1, GPX4, GPX8, GSTM3, GSTP1, GTPBP4, H1-0, H4C1, HACD2, HACD3, HADH, HADHA, HARS1, HDGF, HEATR1, HIBADH, HIGD1A, HINT2, HK1, HM13, HMGB1, HMGB2, HMGB3, HMOX2, HNRNPA0, HNRNPA2B1, HNRNPA3, HNRNPAB, HNRNPD, HNRNPDL, HNRNPF, HNRNPH1, HNRNPH3, HNRNPK, HNRNPL, HNRNPM, HNRNPR, HNRNPU, HNRNPUL2, HP1BP3, HPRT1, HSD17B10, HSD17B12, HSP90AA1, HSP90AB1, HSP90B1, HSPA4, HSPA5, HSPA8, HSPA9, HSPD1, IARS1, IARS2, IDH2, IDI1, IGF2BP1, ILF2, ILF3, IMMT, IMPDH2, IPO5, IPO7, IQGAP1, IRS4, ITGB3BP, KARS1, KDELR1, KHSRP, KIF5B, KPNA2, KPNB1, LARS1, LBR, LCLAT1, LDHA, LDHB, LETM1, LMAN1, LMNA, LMNB1, LMNB2, LRPPRC, LRRC41, LRRC59, LSM6, LTA4H, MACROH2A1, MAT2B, MATR3, MBOAT7, MCCC1, MCM2, MCM5, MCM6, MCM7, MDH1, MDH2, MGST2, MGST3, MLEC, MMGT1, MRFAP1, MRPL27, MRPL38, MRPL4, MRPL58, MRPS16, MRPS21, MRPS27, MSH2, MSH6, MTCH1, MTDH, MTFP1, MTHFD1, MTX1, MXRA7, MYBBP1A, MYH10, MYH9, MYL6, NAA50, NARS1, NASP, NAT10, NCBP1, NCBP2, NDUFA5, NDUFA9, NDUFB1, NDUFB4, NDUFS1, NHP2, NKRF, NMD3, NME1, NOC2L, NOC3L, NOC4L, NOL6, NOM1, NONO, NOP2, NOP56, NOP58, NPM1, NSDHL, NSUN2, NT5DC2, NUCLEOLIN, NUDC, NUDT1, NUDT21, NUDT5, NUMA1, NUP133, NUP160, NUP205, NUP93, NUTF2, NXF1, OAT, P4HB, PA2G4, PAFAH1B3, PAICS, PARP1, PC, PCBD1, PCCA, PCK2, PCMT1, PDCD11, PDCD6IP, PDHA1, PDHB, PDIA3, PDIA6, PDS5A, PDS5B, PES1, PEX11G, PFN1, PFN2, PGAM5, PGD, PGK1, PGM2, PGRMC1, PGRMC2, PHB1, PHGDH, PHPT1, PITPNA, PKM, PLP2, PLRG1, PLS3, PLSCR1, PNN, PNO1, PNP, POLR2B, PPAN, PPAT, PPIA, PPIB, PPIH, PPIL1, PPM1G, PRAF2, PRDX1, PRDX2, PRDX3, PRDX5, PRKDC, PRMT5, PRPF19, PRPF38B, PRPF8, PSAT1, PSIP1, PSMA1, PSMA3, PSMA4, PSMA5, PSMA6, PSMA7, PSMB1, PSMB3, PSMB5, PSMB7, PSMC1, PSMC2, PSMC3, PSMC5, PSMD1, PSMD11, PSMD13, PSMD2, PSMD3, PSMD6, PTBP1, PTER, PTGES3, PTPN1, PTRH2, PWP2, PYCR1, PYCR2, PYGL, RAB18, RAB5C, RAB7A, RACK1, RAD21, RAD23B, RALY, RAN, RANBP1, RANGAP1, RARS1, RBM39, RBM8A, RBMX2, RBX1, RDH11, REEP5, RFC3, RFC5, RFX1, RIDA, RO60, RPA1, RPL10, RPL10A, RPL11, RPL12, RPL13, RPL14, RPL15, RPL17, RPL18, RPL18A, RPL19, RPL21, RPL22, RPL23, RPL23A, RPL24, RPL27, RPL27A, RPL28, RPL29, RPL3, RPL30, RPL31, RPL34, RPL35A, RPL36, RPL36A, RPL4, RPL5, RPL6, RPL7, RPL7A, RPL8, RPL9, RPLP1, RPLP2, RPN1, RPP25, RPS11, RPS12, RPS13, RPS14, RPS15A, RPS16, RPS17, RPS18, RPS19, RPS2, RPS20, RPS23, RPS24, RPS25, RPS28, RPS3, RPS3A, RPS5, RPS6, RPS8, RPS9, RRAS2, RRBP1, RRP12, RRS1, RSL1D1, RTCA, RTCB, RTRAF, RUVBL1, RUVBL2, SAE1, SAFB, SAP18, SCAMP2, SCARB2, SDHA, SDHAF3, SDHB, SEC13, SEC22B, SEC61B, SEC63, SEH1L, SERBP1, SERINC1, SERPINH1, SF3A2, SF3B1, SF3B3, SFPQ, SFXN1, SGTA, SH3BGRL3, SHMT2, SIGMAR1, SLC16A1, SLC1A5, SLC25A11, SLC25A19, SLC25A3, SLC25A5, SLC35B2, SLC3A2, SLC7A5, SMARCA5, SMARCC1, SMARCE1, SMC1A, SNAP23, SND1, SNRNP200, SNRNP70, SNRPA1, SNRPD1, SNRPD2, SNRPE, SNU13, SOAT1, SOD2, SPRYD7, SPTAN1, SPTBN1, SRI, SRP54, SRP68, SRP72, SRPRB, SRRM2, SRRT, SRSF10, SSB, STIP1, STOM, STRN, STT3A, STT3B, STX12, STX7, SUB1, SUN1, SUPT16H, SYNCRIP, TAGLN2, TALDO1, TARS1, TBCA, TBCB, TBL3, TCOF1, TCP1, TECR, TEX10, TFRC, THEM6, THRAP3, TKT, TLN1, TMED10, TMEM11, TMEM167A, TMEM263, TMEM33, TMEM97, TMPO, TMUB1, TMX1, TMX3, TNPO1, TOMM20, TOP1, TOP2A, TOR1AIP1, TPI1, TPR, TRAP1, TRAPPC3, TRIM28, TRIR, TRMT112, TSN, TSPAN6, TTLL12, TUBB, TUFM, TULP2, TUSC1, TXN, TXNDC5, U2AF1, U2AF2, UBA1, UBE2I, UBE2L3, UBE2M, UBTF, UCHL3, ULBP1, UPF1, UQCRC1, UQCRC2, USO1, USP7, UTP14A, VAPA, VARS1, VBP1, VCL, VCP, VDAC1, VDAC2, VDAC3, VIM, VKORC1L1, VMA21, VPS35, VTA1, WARS1, WDR3, WDR36, XPNPEP1, XPO1, XRCC5, XRCC6, YARS1, YBX1, YIF1A, YWHAB, YWHAE, YWHAG, YWHAH, YWHAQ, YWHAZ, ZDHHC20, ZMPSTE24, ZNF768

Column: ja3c04359_si_002.xlsx-4_DHHC20_ProteinsSwissPalm-Query_identifier
Caption: ja3c04359_si_002.xlsx
Genes (20): ATP2A2, BCAP31, DCD, DDX19A, EMC8, HACD3, HMOX2, NME1, PSMB3, RPL22, RPS27A, SERINC1, SLC1A5, SLC35B2, SOAT1, TSPAN6, UBA52, UBB, UBC, ZDHHC20
